Paper: PMC3198437
Gene lists read by software from the paper's tables and supplementary files (Rummagene). Names were converted to human gene symbols, whatever the organism studied; row order is not kept.

Column: pone.0025758.s007.xlsx-Sheet1-Supplemental_Table_S5_Novel_IR-modulated_genes_in_fibroblasts
Caption: (Table S4; e. g., from Table 1: EDA2R, FAM72A and C1orf183) or in fibroblasts (**Table S5**)  Novel IR-modulated genes in fibroblasts. (XLSX)  Click here for additional data file
Genes (45): AARS2, ABCB6, ACER2, AEN, APBB3, BCL2L1, BCOR, BMP2, C21orf91, CBL, CCDC51, CPSF4, CYP3A7, DCP1B, DCUN1D3, DNAI3, DNAJB5, EDA2R, FAM13C, FBXO22, GDF5, HYLS1, KMT5A, MTHFD1L, PAG1, PANK1, PGBD2, PRKX, PSTPIP2, RDH10, RNF19B, RUMY1, STX6, SUSD6, TBC1D22B, TENT5A, TIGD1, TLE1, TMEM217, TSKU, UBALD2, VPS37B, XPC, ZMAT3, ZNF337

Column: pone.0025758.s011.xlsx-Supplemental_Table_S9-Unnamed_3
Caption: for identifying alternative spliced products included FIRMA and SI tests (Tables S6, S7, S8, **S9**)  Genes predicted to be alternatively spliced in fibroblasts at 4 hours post 10 Gy IR based on Partek. (XLSX)  Click here for additional data file
Genes (549): AASDHPPT, ABCC4, ACACA, ACAP1, ACAT1, ACIN1, ADK, AFG3L2, AGMAT, ANKRD11, ANKRD13D, ANKRD26, AP1B1, AP1G1, AP5M1, APPBP2, APPL1, AQP5, ARFGEF1, ARHGAP17, ARHGEF1, ARHGEF39, ARIH1, ARMC7, ARMCX6, ASAP1, ASXL1, ATG13, ATL2, ATM, ATP11C, ATP6V0E1, ATP8B1, ATXN10, ATXN2, ATXN2L, AURKA, BABAM1, BBS4, BCOR, BIRC2, BIRC7, BMI1, BNC1, BORA, BRAP, BST1, BTAF1, BTG2, BTN2A1, C17orf75, C2CD5, CAMSAP1, CAND1, CANT1, CANX, CASK, CBL, CCDC47, CCDC6, CCNB1, CCNDBP1, CCP110, CD9, CDC25B, CDC27, CDC40, CDC42BPA, CDC42EP4, CDH11, CDK12, CDK8, CDKN1A, CENATAC, CEP192, CEP290, CHD4, CHD9, CHM, CKAP2, CKAP5, CLIP1, CMC2, CNOT1, CNOT2, CNTRL, CNTROB, COG6, COMMD3, CORO2B, CPSF6, CRY1, CSNK1G2, CTTN, CUL4A, CUL4B, CUL5, CYLD, DAAM1, DCAF4, DDX17, DDX21, DDX47, DENND4A, DENND4B, DENND5A, DHPS, DHX35, DHX8, DICER1, DIP2B, DIP2C, DIS3L, DLG3, DLGAP4, DNAAF2, DNAJC3, DOCK11, DPM1, DPP8, DPY19L3, DROSHA, DSEL, DYNC1H1, DZIP1, EBPL, EEA1, EFNA4, EHD1, EIF2S1, EIF3A, EIF4G2, EIF5, ELP1, EMP1, ENDOD1, EP300, EP400, EPG5, EPS8, ERCC5, ERGIC2, ETV6, EXOSC1, EXT1, FAABTP, FAM53B, FANCM, FARP1, FBH1, FBN1, FBXO3, FBXO34, FBXO7, FBXW7, FCHSD2, FERMT2, FERRY3, FNDC3A, FNTB, FOCAD, FOXI1, FRMD4A, FSD1L, FTSJ1, FZD2, G2E3, GALC, GAPVD1, GARRE1, GAS2L3, GATAD2A, GBF1, GDF15, GFM2, GIT2, GMPR2, GOLT1B, GPALPP1, GPAM, GPHN, GPI, GPR107, GRK2, GSPT1, HAUS3, HAUS4, HCFC1, HCFC2, HECTD1, HECTD4, HELZ, HERC1, HERC2, HERC4, HIF1A, HMG20A, HNRNPM, HOMER1, HSPH1, HUWE1, IARS1, IDE, IER5, IFNAR1, IL13RA1, IL17REL, ING1, INO80, INPP5A, INTS2, IPO8, IQGAP1, ITGA5, JAK2, KANK1, KAT6A, KCTD13, KDM2A, KIF5B, KIT, KLHDC2, KMT2A, KNG1, KPNA3, KRAS, KRR1, LGR5, LONP2, LPAR1, LPCAT2, LRP6, LRRC20, LZTR1, MACF1, MAGED1, MAMLD1, MAP1LC3A, MAP2K5, MAPK11, MARK2, MCAT, MCU, MDM2, MED1, MED13, MED13L, MED14, MEIS2, MELK, MIB1, MICU1, MIEF1, MLEC, MLLT10, MMS19, MORC2, MORC3, MPDZ, MRPL24, MSANTD4, MSH3, MTF2, MTMR10, MTMR2, MTMR6, MTPAP, MTRF1, MYCBP2, MYO1C, MYO1E, MYO5A, MYO9A, MYO9B, NAA25, NALF2, NARS1, NARS2, NAT10, NBR1, NCAPD3, NCOR1, NDUFB8, NEDD4, NEK3, NEK9, NEMF, NF1, NFAT5, NFX1, NIN, NIPA2, NKAPD1, NLK, NOTCH2, NRP1, NSFL1C, NUCB2, NUDT5, NUMA1, NUP133, NUP37, NUP93, NUP98, NXF1, ODF2, OFD1, OGT, ONECUT1, OSBPL8, PACS1, PAGR1, PAK1, PALS1, PARP11, PATL1, PAX5, PCID2, PCMTD1, PCMTD2, PCNX1, PDCD11, PDCL, PDE8A, PEMT, PHF20, PHKB, PHLDB1, PI4KA, PIDD1, PIGB, PIGL, PLCB4, PLEKHA1, PLK3, PLS3, PNN, POGLUT3, POLD3, POLDIP3, POLR2A, POLR3A, PPARD, PPFIA1, PPM1D, PPM1F, PPP1R12A, PPP6R3, PPRC1, PRKDC, PRMT3, PRPF3, PSD3, PSEN1, PSMA3, PSMA4, PSMD7, PSME3, PTPN1, PTPRM, PWP2, QSER1, RAB11FIP2, RAB21, RAD51D, RALGAPB, RAMP2, RASA1, RBM26, RBM6, RC3H2, RIPOR1, RMDN3, RNF214, ROBO1, ROCK1, RPA1, RRBP1, RSAD1, RSPRY1, RTF1, RTKN2, SAFB2, SARS2, SART3, SAV1, SBF2, SBNO1, SCYL1, SCYL2, SEC23IP, SEC24C, SECISBP2, SEL1L, SESN1, SESN2, SETD2, SETX, SF3B3, SFT2D2, SH2B3, SHOC2, SLC11A2, SLC12A4, SLC25A11, SLC25A32, SLC36A4, SLC38A1, SLC39A6, SLC44A2, SLC9A6, SLC9D1, SLF2, SLMAP, SMAD2, SMARCA1, SMG1, SMURF2, SNAPC3, SNRPD3, SNX1, SOS2, SPAG9, SPATS2, SPIN1, SPTAN1, SRMS, SRP68, SRRM2, SRSF5, SS18, STAG1, STAG2, STAT2, STAT5B, STAT6, STAU1, STX2, STX8, STXBP1, STXBP5, SUGP2, SUPT16H, SUPT6H, SYT2, TADA2A, TAF15, TAF4, TAOK1, TAOK3, TBL1X, TCF12, TCP11L1, TDRD7, TEX10, TFAP4, TFIP11, TGFB1I1, THOC2, TIMM21, TJP1, TJP2, TLN1, TM2D2, TM9SF2, TM9SF3, TM9SF4, TMEM126B, TMEM190, TMEM87A, TMUB2, TNFRSF1A, TNKS2, TNRC6A, TP53INP1, TPGS2, TPM3, TPP2, TPRN, TRAF4, TRAM1, TRAPPC1, TRAPPC10, TRAPPC8, TRDMT1, TRIM8, TRIO, TRIP4, TRMT61A, TRPM7, TRRAP, TSR1, TTC17, TUBGCP5, TULP3, UBAP1, UBASH3B, UBE2D1, UBE3A, UBN1, UBR1, UBR5, ULK2, UPF2, USE1, USP25, USP31, USP32, USP47, USP7, USP8, USP9X, UTP20, UTP4, VAC14, VEZF1, VEZT, VIRMA, VMP1, VPS13C, VPS26C, VPS35L, WASHC4, WBP11, WDR36, WEE1, WNK1, WWC2, XPO5, XPO6, YIPF6, ZBTB4, ZC3H7B, ZCCHC14, ZCCHC8, ZDHHC5, ZFC3H1, ZKSCAN1, ZNF112, ZNF134, ZNF174, ZNF23, ZNF236, ZNF280C, ZNF416, ZNF510, ZNF574, ZWILCH, ZZEF1

Column: pone.0025758.s008.xlsx-Supplemental_Table_S6-Unnamed_3
Caption: that show different PSR expression changes within the gene in LCLs (Tables 3 and **S6**)  Genes predicted to be alternatively spliced in LCLs at 4 hours post 10 Gy IR based on Partek. (XLSX)  Click here for additional data file
Genes (684): A2ML1, ABCB11, ABCF1, ABHD5, ABI3, ACADS, ACER2, ACSL3, ACSS3, ACTMAP, ADAMTS13, ADAMTS9, ADD3, ADGRG7, AEN, AGAP2, AIRIM, AKR1E2, ALDH3B1, ALG13, ALOX12B, ALPK1, ALS2, ANKMY1, ANKRA2, ANKRD35, ANKRD44, ANLN, ANO1, ANXA2R, AP3M2, APOB, APOL3, ARHGAP42, ARHGAP9, ARHGEF39, ARL6, ARVCF, ASB8, ASIC2, ASPM, ASPSCR1, ASTN2, ATAD3A, ATP2C2, ATP6V1G3, AURKA, AURKB, AXDND1, BAHD1, BARHL2, BBC3, BCL11A, BCL2A1, BCL6B, BHMT2, BMP2K, BNIPL, BORA, BRIX1, BTN1A1, BUB1, BUB1B, BYSL, C1QC, C2orf69, C3orf62, C4orf36, C5orf22, C6orf136, CADM3, CASQ2, CCDC107, CCDC3, CCDC85B, CCNA2, CCNB1, CCNF, CCR3, CCR6, CD180, CD1A, CD22, CD300LF, CDC25B, CDCA2, CDHR2, CDK5R1, CDK5R2, CDKAL1, CDKL3, CDKN1A, CDKN2D, CDR2, CEACAM1, CEBPE, CEL, CELA2B, CEMP1, CENPA, CENPE, CEP85L, CES2, CFAP52, CFAP61, CFAP65, CH25H, CHCHD6, CIBAR2, CKAP2L, CLDN4, CLOCK, CNP, COL16A1, COL27A1, COL5A3, COL9A2, COL9A3, COMMD3, CPLX1, CREB3L2, CRELD1, CROT, CRX, CRYBG2, CSHL1, CST9L, CTNNBL1, CTPS2, CTSV, CX3CR1, CXCR2, CXCR6, CYBC1, CYP2C19, CYP4F3, DCBLD1, DCK, DCLK1, DEF6, DEPDC1, DEPDC1B, DEPP1, DHRS2, DIPK1A, DIRAS2, DISC1, DKK2, DLX1, DLX3, DOCK7, DOCK8, DPP6, DSE, DSPP, DTWD2, DUOX1, DUSP2, DUSP26, DYDC1, E2F5, ECT2, EDA2R, EDARADD, EFCAB6, EFHB, EGFL7, EGLN2, EGR4, EIF2AK3, ELK1, ELK4, ELOVL3, ENHO, ENOX1, ENPP5, ERICH6, ERLEC1, ESRRA, ETFBKMT, EVPL, EXD1, FAM110B, FAM117B, FAM13A, FAM241A, FAM76B, FARS2, FBXL16, FBXL8, FBXO22, FBXO33, FBXW7, FDXR, FGB, FGF21, FGF6, FHIP2A, FHL2, FJX1, FKBP7, FLVCR1, FOXI2, FOXO3, FSTL3, FZD9, GABRR1, GALNTL5, GALR3, GATC, GCM2, GDF15, GDPD2, GFI1, GHSR, GIMAP1, GIMAP8, GIP, GLI3, GLUD2, GLYATL2, GMPPA, GNA13, GOLGA4, GOT1L1, GPAA1, GPD1, GPR151, GPR6, GPR75, GPRASP1, GPX1, GRAP2, GRB10, GRIA4, GRIN1, GSG1L, GSTA2, GTF2H1, GTSE1, GUCA1A, H2AC11, H2AX, H2BC14, H3C8, HDAC7, HEATR1, HEY2, HHATL, HIGD1B, HLF, HMCES, HMMR, HNRNPA1, HNRNPH3, HPCAL4, HPD, HSD17B6, HSH2D, HSPA1L, HTR2A, HTR3D, HTR3E, IER2, IFIH1, IFNA7, IGFBP4, IKBIP, IKBKE, IKZF4, IL16, IL36R, INCENP, INHBA, INKA2, INPP5J, ITGA6, JADE1, KANK3, KBTBD7, KCNA2, KCNA7, KCNH8, KCTD3, KCTD5, KDM4B, KIF14, KIF20A, KIF23, KIF2C, KIF4A, KLF14, KLF16, KLF2, KLHDC7A, KLHL1, KNL1, KRT34, KRT79, KRT85, KRTAP11-1, KRTAP4-1, KYNU, LACC1, LAMA1, LAMB3, LCK, LCP1, LCP2, LEFTY1, LGI3, LIAS, LILRA5, LILRB2, LIMCH1, LIMK1, LMAN1L, LONRF1, LONRF2, LRFN4, LRRC2, LRRC25, LRRC42, LSMEM1, LURAP1, MAFA, MAPK3, MATN1, MDM2, MEN1, MERTK, METTL21A, MFSD2A, MGST2, MIDEAS, MINDY1, MIPOL1, MLXIPL, MON1B, MPL, MS4A15, MTCL1, MTERF1, MTF2, MUC21, MVB12B, MVD, MX2, MXD3, MYB, MYBPC3, MYBPH, NAB2, NAT2, NCAPG, NCOA7, NDC80, NDST3, NDUFA10, NDUFA5, NDUFB6, NEK2, NET1, NEXN, NIPAL3, NLN, NLRP11, NMB, NMUR2, NRXN1, NSD2, NTF3, NTN1, NTNG2, NUF2, NXPE3, OCEL1, OLR1, OMD, OPRPN, OR10R2, OR12D2, OR1J1, OR2H1, OR2M4, OR51B2, OR5T1, OR7C1, OR8J3, OSBPL9, OSGEPL1, OTOS, OXCT1, P2RX3, P2RX4, P2RX7, P2RY1, P2RY13, PAEP, PALLD, PALM2AKAP2, PAPLN, PARD3B, PARP15, PCBD2, PCDH12, PCDHB13, PCDHB5, PCNA, PCNX2, PDE4A, PDE8B, PDK1, PGBD5, PGM2L1, PGM5, PHLDA3, PIDD1, PIF1, PIGC, PIP5K1A, PITX3, PJA1, PLB1, PLCD4, PLD4, PLEKHF1, PLEKHF2, PLK1, PLK2, PLK3, PLPPR2, PLRG1, PLXNA3, PMM2, POGK, POLE3, POU3F1, PPAN, PPEF1, PPIC, PPM1D, PPP1R2C, PPP3R2, PRC1, PRICKLE1, PRKAG2, PRKCE, PRKCQ, PRKRIP1, PRMT2IP, PRR11, PRSS33, PSKH2, PSRC1, PTPN18, PTPN6, PTPRCAP, PVRIG, PXK, PYM1, QSER1, RAB33A, RAB39B, RAB5B, RABEP2, RAET1E, RAPGEF5, RASSF1, RASSF5, RBFOX1, RBM14, RBM22, RCSD1, RD3, RDM1, REL, RERG, RGL1, RGS14, RGS3, RGS8, RHEBL1, RHOBTB2, RIPOR2, RMDN2, RNF112, RNF170, RNF4, ROR1, RRAD, RRBP1, RRM2B, RSBN1, RUBCN, RUMY1, RXRG, SACK1D, SAR1B, SBF2, SCGN, SCN2A, SCN7A, SEC62, SEL1L, SELENOV, SEMA3D, SEMA3E, SEMA3F, SEMA6B, SEMA6D, SERPINB3, SERPINE1, SESN1, SESN2, SFXN1, SGO2, SH2B2, SH2D3C, SHFL, SHISA2, SHROOM3, SIAH2, SIGLEC7, SIPA1, SIT1, SIX2, SLC11A2, SLC17A9, SLC1A3, SLC22A12, SLC24A5, SLC25A12, SLC25A22, SLC25A31, SLC26A3, SLC26A7, SLC2A1, SLC2A14, SLC38A9, SLC39A5, SLC4A7, SLC5A7, SLC60A1, SLC6A11, SLC6A19, SLCO4A1, SMARCC1, SMCO4, SMIM43, SNED1, SNRNP25, SNX4, SORCS3, SORL1, SOSTDC1, SOX6, SPARCL1, SPATS1, SPICE1, SPINK1, SPMAP2, SPON1, SPSB4, SRBD1, SRSF11, SST, ST6GAL2, ST8SIA4, STX7, SULF2, SYNE1, SYNGAP1, SYNGR4, TAS2R7, TBC1D26, TBC1D5, TBX10, TCAP, TCHP, TDRD9, TEKTL1, TFAP4, TGM1, THAP8, THEM6, TICRR, TIGD1, TIMM17A, TIMP4, TLR5, TM2D2, TMC8, TMEM102, TMEM214, TMEM263, TMEM31, TMEM61, TNC, TNFRSF10C, TNFRSF10D, TNFRSF13B, TNFRSF13C, TNFRSF8, TNMD, TNNI3K, TNP1, TOM1L1, TP53TG5, TPMT, TPTE, TPX2, TRAF5, TRAF6, TRAFD1, TRIB2, TRIM14, TRIM38, TRIM40, TRIM58, TRIO, TRMT10B, TROAP, TRPM5, TSGA10, TSHZ1, TSPAN15, TSPAN7, TTLL4, TTLL6, TWF1, UBASH3B, UBE2C, UBR2, UBXN7, UCHL5, UGT8, UNC93A, UPB1, UROC1, USB1, USP29, USP6, UVSSA, VAMP4, VANGL1, VAV1, VN1R3, VN1R5, VPS26B, VRTN, VSTM1, VWCE, WDFY2, WDR25, WDR4, WDR87, WEE1, WFDC12, WNK3, XDH, XPC, XYLB, ZBP1, ZCCHC12, ZGPAT, ZIC4, ZNF101, ZNF112, ZNF223, ZNF25, ZNF276, ZNF423, ZNF425, ZNF445, ZNF497, ZNF619, ZNF639, ZNF683, ZNF710, ZNF775, ZNF79, ZNF827, ZXDB

Column: pone.0025758.pdf-1-Down-regulation
Genes (16): ARHGAP11A, ASPM, BUB1, CCNB1, CDC20, CENPE, DEPDC1, DLGAP5, GTSE1, INCENP, KIF20A, KIF23, NEK2, TACC3, TPX2, UBE2C

Column: pone.0025758.pdf-2-Down-regulation
Genes (15): BCOR, BORA, CBL, CCNF, CDCA8, CKS2, GAS2L3, HJURP, KIF18A, KLF12, KMT5A, PSRC1, SACK1D, TIGD1, UBALD2

Column: pone.0025758.s006.xlsx-Sheet1-Supplemental_Table_S4_Novel_IR-modulated_genes_in_LCLs
Caption: genes, not previously reported to be statistically significantly modulated after IR in human LCLs (**Table S4**)  Novel IR-modulated genes in LCLs. (XLSX)  Click here for additional data file
Genes (172): ABHD4, ACER2, ADCY7, AKNA, ANKRD44, ANLN, APBB3, ARHGAP30, ARHGEF39, ARMCX6, ASPM, ASTN2, BIRC5, BORA, BRMS1L, BTBD10, C11orf24, CABYR, CCDC90B, CCM2, CCP110, CD300A, CDCA2, CDCA3, CDCA8, CDK5R1, CEP55, CERK, CERS5, CES2, CKAP2L, CREB3L2, CSPG4, CXCR2, DCP1B, DCUN1D3, DDI2, DEPDC1, DEPDC1B, DEPDC7, DRAM1, DSE, E2F7, ECT2, EDA2R, FAM78A, FOSL1, G2E3, GADD45G, GAL3ST4, GAS2L3, GFOD1, GINS4, GPATCH11, GPR34, GPR87, GXYLT1, H1-3, H2AC13, H2AC14, H2AC20, H2AC4, H2AC8, H2BC14, H2BC3, H3C10, H3C12, H3C15, H3C2, H3C7, H3C8, H4C13, H4C2, H4C4, H4C6, HJURP, IKBIP, IL16, INCENP, INKA2, IRAK2, ISCU, JMJD1C, KIF18A, KIF20A, KIF4A, LACC1, LIF, LILRB1, LIMD1, MACIR, MIDEAS, MIS18BP1, MRM2, MRPL39, MTDH, MXD1, NCAPG, NSMF, NTPCR, NUDT15, NUF2, OR2B6, ORAI3, OXER1, PHF19, PHLDA3, PHPT1, PLCXD2, PLEKHF1, PLEKHG6, POLH, POPDC2, PPY, PRKAB2, PRR11, PSTPIP2, PXT1, RACGAP1, RALGAPB, RAP2B, RBAK, RBM14, REEP4, RETSAT, RFX7, RGS14, RINL, RNF26, RREB1, RRM2B, RTN4IP1, RUMY1, SACK1D, SERPINE1, SERTAD1, SESN2, SGO2, SH2D3C, SLAIN1, SLC31A2, SLC35E3, SLC5A5, SRA1, STAMBPL1, STX7, TACC3, TGM1, TLR10, TMEM168, TMEM68, TNFRSF10C, TNFRSF10D, TRAF3IP3, TRPS1, TTC5, USP49, VANGL1, VWCE, WRAP73, ZBTB2, ZC3H7A, ZFYVE1, ZMAT3, ZNF286A, ZNF337, ZNF37A, ZNF383, ZNF540, ZNF561, ZNF563, ZNF654
